Gene lists read by software from the paper's tables and supplementary files (Rummagene). Names were converted to human gene symbols, whatever the organism studied; row order is not kept.

Genes (12): BGLAP, CREB1, HDAC1, HDAC11, HDAC2, HDAC3, HDAC4, HDAC8, RUNX2, SP7, SPP1, TP53
Column: SCT3-8-148-s004.docx-0-Antibody
Caption: 4°C overnight. Detailed information regarding the primary antibodies is listed in Supporting Information Table **S1**  Table S1. The primary antibodies used in Western blot. Table S2. Primer sequences used for real‐time PCR. Table S3. Primer sequences used for ChIP assays. Table S4. The clinical features and GNAS mutations in FD patients retrieved from the Hospital of Stomatology affiliated with Nanjing Medical University from 2005 to 2017. Formalin‐fixed, paraffin‐embedded tissues of the FD patients were obtained for mutational analysis  Click here for additional data file

Genes (8): BGLAP, CREB1, GAPDH, HDAC8, RUNX2, SP7, SPP1, TP53
Column: SCT3-8-148-s004.docx-1-Gene

Paper: PMC6344909
